Source: Rummagene, which extracts columns of genes from supplementary tables. Genes are given as human symbols even where the study used another organism, and not in the table's order.

Genes (13): NUCLEOLIN, C12orf57, TBL1XR1, C2, C7, PLAC8, BBS9, C5, SUPT20H, C4A, C6, C9, C3
Column: BMRI2017-3923865.nxml--Unnamed_4
Caption: standardization of each RA extract from three batches on THP-1 cells were showed in **Table 1**  The immunomodulatory effect (relative change of CD80 expression to the blank, %, after standardization) of each RA extract from three batches on THP-1 cellSampleC1C2C3C4C5C6C7C8C9C10C11C12C13C14C15C16C17C18C19C20C21C22C23C24

Paper: PMC5350422
